Source: Rummagene, which extracts columns of genes from supplementary tables. Genes are given as human symbols even where the study used another organism, and not in the table's order.

Genes (33): TRIM4 TSPAN31 TRIP6 AP4M1 NEMP1 PIP4K2C ZCWPW1 SIGLEC10 MYBPC3 CDK4 TSFM MCM7 NUP160 MADD PILRA EEF1AKMT3 ARHGAP9 CNPY4 CYP27B1 TAF6 AGAP2 STAG3 GIGYF1 METTL1 OS9 ATP23 UFSP1 RGS1 EPHB4 MOSPD3 CD33 LRRK2 PILRB
Column: fgene-09-00666.nxml--Gene
Caption: human peripheral blood, we again found significant association of all these six genetic variants (rs3865**4**)  eQTL analysis of six neurodegenerative disease variants in whole bloodRGS1METTL21BTSFM;RP11-571M6.15AVILTSFMXRCC6BP1OS9;RP11-571M6.7MARCH9AVIL;U6TSPAN31OS9RP11-571M6.18METTL1;METTL21BCDK4;TSPAN31METTL21B;RP11-571M6.15METTL1;RP11-571M6.13AGAP2METTL1PILRBSTAG3;PVRIGSTAG3;GATSPILRA;PILRBSTAG3;GATS;GATSSTAG3;PVRIG;AC005071.1PILRB;CTB-161A2.4GAL3ST4ZCWPW1MOSPD3GPC2PILRB;CTB-161A2.3TFR2PILRAC7orf61TSC22D4;C7orf61PPP1R35;RP11-758P17.2MYBPC3C1QTNF4MADDFNBP4FNBP4;Y_RNARP11-750H9.5SLC39A13RAPSNLRRK2RP11-476D10.1CD33SIGLEC22PVSIG10LSLC41A1P4HTMAVIL;PP12719; LOC100653271ARHGAP9GLI1PVRIG;STAG3GATSEPHB4TRIM4CNPY4MAN2B1ZKSCAN1OR2AE1C3orf30;IGSF11AQP4PTPRJMTCH2SBF2NDUFS3DKK4NUP160FCER2TANKETFBPITPNM2

Genes (48): MARCHF9 TFR2 AVIL FCER2 SBF2 FNBP4 ZCWPW1 METTL1 CNPY4 MAN2B1 GPC2 RAPSN EEF1AKMT3 TANK LRRK2 TRIM4 GAL3ST4 GLI1 SLC41A1 ATP23 NDUFS3 SLC39A13 ARHGAP9 OR2AE1 SPACDR PILRB NUP160 CD33 ZKSCAN1 PTPRJ DKK4 TSFM PITPNM2 MOSPD3 TSPAN31 MTCH2 AQP4 RGS1 MYBPC3 MADD AGAP2 VSIG10L P4HTM EPHB4 C1QTNF4 ETFB PILRA OS9
Column: fgene-09-00666.nxml--Probe_ID

Paper: PMC6305550
